Gene lists read by software from the paper's tables and supplementary files (Rummagene). Names were converted to human gene symbols, whatever the organism studied; row order is not kept.

Genes (13): ACACA, ELOVL6, FASN, G0S2, LEP, LIPE, ME1, PLIN1, PNPLA2, PPARG, RXRG, SCD, SREBF1
Column: ijms-19-00022.nxml--Gene
Caption: of the cDNA. Information on primer sequences, efficiency, and amplicon lengths are indicated in **Table 6**  Primer design for qPCR and PCR efficienciesRXRGPPARGSREBP1LEPME1SCDACACAFASNELOVL6ATGLHSLPLIN1G0S2ACTBPPIA

Genes (15): ACACA, ACTB, ELOVL6, FASN, G0S2, LEP, LIPE, ME1, PLIN1, PNPLA2, PPARG, PPIA, RXRG, SCD, SREBF1
Column: ijms-19-00022.nxml--Gene_Symbol

Paper: PMC5795973
